Paper: PMC10357659
Source: Rummagene, which extracts columns of genes from supplementary tables. Genes are given as human symbols even where the study used another organism, and not in the table's order.

Column: 12906_2023_4024_MOESM6_ESM.xlsx-Sheet1-Unnamed_1
Caption: further exploring the potential anti-HCoVs ingredients of XCHD and their corresponding targets (Supplementary Table S**6**)  Additional file 6: Supplementary table 6
Genes (37): ACE2, ANPEP, BCL2, BCL2A1, BCL2L1, CAV1, CD209, CHEK2, CLEC4M, CTSS, CXCL10, DPP4, FKBP1A, FURIN, G6PD, GBF1, HGS, IKBKB, IL6, IRF3, JUN, KPNA2, MCL1, MT-CO2, PHB1, PPIA, PPIG, PPP1CA, PSMA2, PTBP1, SERPING1, SFTPD, STAT3, TERF1, TGFB1, UBE2I, XPO1

Column: 12906_2023_4024_MOESM5_ESM.xlsx-Sheet1-Table_S5_List_of_HCoV-associated_host_targets_with_references_
Caption: In our study, 90 HCoV-associated targets were extracted from pharmacological references (Supplementary Table S**5**)  Additional file 5: Supplementary table 5
Genes (87): AAK1, ABHD17A, ACE2, ANPEP, ATF5, ATP6V1G1, BAG6, BCL2, BCL2A1, BCL2L1, BCL2L2, BTF3, CAMLG, CAV1, CCL5, CD209, CD9, CHEK2, CHMP2B, CLEC4G, CLEC4M, CTSS, CXCL10, DCTN2, DDAH2, DDX5, DPP4, EEF1A1, EIF3F, FGL2, FKBP1A, FURIN, G6PD, GBF1, HGS, HNRNPA1, IFITM1, IFITM2, IFITM3, IFNL1, IFTAP, IKBKB, IL6, IRF3, JUN, KPNA2, KPNA4, LAS1L, MACROH2A2, MARK3, MCL1, MIF4GD, MKRN2, MKRN3, MT-CO2, MT-ND4L, NDUFA10, NOMO3, PFDN5, PHB1, PPIA, PPIG, PPIH, PPP1CA, PRKRA, PSMA2, PTBP1, RCAN3, RCHY1, RPS20, RYBP, SERPING1, SFTPD, SGTA, SKP2, SNAP47, SPECC1, STAT3, TERF1, TGFB1, TMPRSS2, TPSAB1, TRIM56, UBE2I, VKORC1, XPO1, ZCRB1

Column: 12906_2023_4024_MOESM3_ESM.xlsx-Sheet1-Table_S3_Putative_interactions_connecting_XCHD_ingredients_and_human_proteins_
Caption: effective components of XCHD against HCoV, we performed systems pharmacology-based framework analysis and obtained **3**  Additional file 3: Supplementary table 3
Genes (556): AADAC, ABCB1, ABCB11, ABCC1, ABCG2, ABL1, ACE, ACHE, ADCY1, ADK, ADORA1, ADORA2A, ADORA2B, ADORA3, ADRA1A, ADRA1B, ADRA1D, ADRA2A, ADRA2B, ADRA2C, ADRB1, ADRB2, ADRB3, ADSS2, AGL, AGTR1, AHCY, AHR, AKR1B1, AKR1B10, AKR1C3, AKT1, ALDH1A1, ALDH2, ALK, ALOX12, ALOX15, ALOX5, ALPI, ALPL, AMY1A, ANPEP, AOX1, APAF1, APEX1, APLNR, APOBEC3G, AR, ATIC, ATM, AURKA, AURKB, AVPR1A, AVPR1B, AVPR2, AXL, BACE1, BARD1, BBOX1, BCHE, BCL2, BCR, BLM, BRAF, BRCA1, BRS3, CA1, CA12, CA13, CA14, CA2, CA3, CA4, CA5A, CA5B, CA6, CA7, CA9, CACNA2D1, CALM1, CAMK2B, CAMK2D, CAPN1, CASP1, CASP2, CASP3, CASP7, CASP9, CBR1, CCNA1, CCND1, CCNE1, CCR4, CCR5, CDC25B, CDK1, CDK2, CDK4, CDK5, CDK5R1, CDK6, CELA1, CES1, CES2, CFTR, CHRFAM7A, CHRM2, CHRM3, CHRM4, CHRM5, CHRNA1, CHRNA7, CHRNB1, CHRNB2, CLK1, CNR1, CNR2, CPB1, CREBBP, CRHR1, CSNK2A1, CSNK2B, CTDSP1, CTSB, CTSD, CTSE, CTSL, CTSV, CXCR1, CYP11B1, CYP11B2, CYP19A1, CYP1A1, CYP1A2, CYP1B1, CYP2A13, CYP2A6, CYP2B6, CYP2C19, CYP2C8, CYP2C9, CYP2D6, CYP2E1, CYP2J2, CYP3A4, DAO, DHFR, DHODH, DNMT1, DPP4, DRD1, DRD2, DRD3, DRD4, DRD5, DUSP3, DYRK1B, DYRK2, DYRK3, DYRK4, ECE1, EED, EGFR, EGLN1, ELANE, ELAVL1, EPAS1, EPHB4, EPHX1, EPHX2, ERBB2, ERN1, ESR1, ESR2, ESRRA, ESRRB, ESRRG, F10, F2, F3, FAAH, FABP1, FABP2, FABP3, FABP4, FABP5, FASN, FBP1, FDFT1, FDPS, FFAR1, FFAR4, FGB, FGFR1, FLT1, FLT3, FLT4, FNTA, FNTB, FOLH1, FOXO1, G6PD, GAA, GABBR1, GABBR2, GABRA1, GABRA2, GABRA3, GABRA4, GABRA5, GABRA6, GABRB3, GABRG2, GABRR1, GABRR2, GABRR3, GALK1, GALR3, GANAB, GAPDH, GBA1, GDA, GGPS1, GLA, GLO1, GLRA1, GPBAR1, GPER1, GPR35, GPR55, GRIA1, GRIA2, GRIA3, GRIA4, GRIK1, GRIK2, GRIK3, GRIK4, GRIK5, GRK2, GRM1, GRM2, GRM3, GRM4, GRM5, GRM6, GRM8, GSK3B, GSTA1, GSTK1, GSTP1, HASPIN, HBB, HCAR2, HDAC1, HDAC10, HDAC11, HDAC2, HDAC3, HDAC6, HDAC8, HIF1A, HMGCR, HPGD, HPRT1, HRH1, HRH2, HRH3, HRH4, HSD11B1, HSD11B2, HSD17B1, HSD17B10, HSD17B2, HSD17B3, HSF1, HSP90AA1, HSP90AB1, HSPA1A, HSPA8, HTR1A, HTR1B, HTR1D, HTR1E, HTR1F, HTR2A, HTR2B, HTR2C, HTR3A, HTR4, HTR5A, HTR6, HTR7, HTT, IDE, IDO1, IGF1R, IL2, IMPDH2, INSR, IRS1, ITGA2B, ITGA4, ITGB3, JAK2, JUN, KARS1, KCNH2, KCNN3, KDM2A, KDM4E, KDM5C, KDM6B, KDM7A, KDR, KIF11, KIT, KLK7, KMT2A, L3MBTL1, LCK, LMNA, LTA4H, LTB4R, MAOA, MAOB, MAP2K1, MAP3K8, MAPK1, MAPK10, MAPK14, MAPT, MB, MCL1, MDM2, MET, MGAM, MGLL, MIF, MITF, MKNK2, MMP1, MMP12, MMP13, MMP2, MMP3, MMP7, MMP8, MMP9, MPEG1, MPO, MT3, MTNR1A, MTNR1B, MTOR, MYLK, NCF1, NEK2, NEK6, NFE2L2, NFKB1, NISCH, NLRP3, NMUR2, NOD1, NOD2, NOS1, NOS2, NOS3, NOX4, NPC1, NPSR1, NQO1, NQO2, NR1H2, NR1H3, NR1H4, NR1I2, NR2F2, NR3C1, NR4A1, NT5E, NTSR1, NUAK1, ODC1, OPRD1, OPRK1, OPRL1, OPRM1, OXER1, P2RX1, P2RX3, P2RY1, P2RY11, P2RY2, PADI3, PADI4, PARP1, PCNA, PDE4B, PDE4D, PDE5A, PDF, PDGFRA, PDGFRB, PDXK, PFKFB3, PGD, PGF, PHF8, PIK3R1, PIM1, PIM3, PKM, PKN1, PLA2G1B, PLG, PLIN1, PLIN5, PLK1, PLK4, PMP22, PNP, POLB, PPARA, PPARD, PPARG, PRKACA, PRKCA, PRKCB, PRKCD, PRKCE, PRKCH, PRKD1, PRKDC, PRNP, PSIP1, PSMB1, PSMB2, PSMB5, PTAFR, PTBP1, PTGES, PTGIR, PTGS1, PTGS2, PTK2, PTP4A3, PTPN1, PTPN11, PTPN2, PTPN22, PTPN6, PTPRC, PTPRCAP, PYGL, QPCT, RAB9A, RAD51, RARA, RBP4, RECQL, RELA, RGS12, RNASEH1, RYR1, S1PR1, S1PR4, SAE1, SENP6, SENP7, SENP8, SERPINE1, SHBG, SI, SIRT2, SIRT3, SLC10A1, SLC12A5, SLC1A1, SLC1A3, SLC22A1, SLC22A3, SLC22A6, SLC28A1, SLC28A3, SLC2A1, SLC37A4, SLC5A2, SLC6A1, SLC6A11, SLC6A2, SLC6A3, SLC6A4, SLC7A11, SLCO1B1, SLCO1B3, SLCO2B1, SMAD3, SMARCA2, SMN1, SOAT1, SOAT2, SRC, SRD5A2, STAT6, STK33, SULT1A1, SULT1E1, SYK, TAAR1, TACR1, TBXAS1, TDP1, TDP2, TEK, TERT, TGM2, THPO, THRA, THRB, TK1, TLR2, TLR9, TNF, TNFRSF1A, TNKS, TNKS2, TOP1, TOP2A, TP53, TPMT, TREH, TRPA1, TRPM8, TRPV1, TSHR, TYR, UBE2I, UBE2N, UGT1A1, UGT1A10, UGT1A3, UGT1A7, UGT1A9, USP2, USP4, USP5, USP7, VCP, VDR, VEGFA, WEE1, XBP1, XDH, XIAP
